Paper: PMC12107448
Source: Rummagene, which extracts columns of genes from supplementary tables. Genes are given as human symbols even where the study used another organism, and not in the table's order.

Column: egastro-3-2.nxml-Table_1-Epigenetic_modulators
Genes (42): EHMT2, PADI2, KDM2A, KDM5C, PARP10, SIRT7, KAT2B, PARP1, BPTF, ASH1L, HDAC8, PRMT5, BRD9, PHF8, KDM8, SMYD2, EZH2, RIOX2, SIRT1, HAT1, HDAC5, UHRF1, CHD5, KDM1B, BRD7, SETDB1, KDM5B, KDM6B, MBD2, PARP14, CHD1L, KDM3A, HDAC3, SIRT2, BRPF1, HDAC6, UHRF2, BRD4, SMYD3, KDM1A, KDM4B, PADI4
